Paper: PMC8666350 (part 1 of 3)
Source: Rummagene, which extracts columns of genes from supplementary tables. Genes are given as human symbols even where the study used another organism, and not in the table's order.

Column: mmc2.xlsx-GBM-Supplementary_Table_5_Differentially_expressed_genes_for_the_nine_TCGA_datasets
Caption: to 5,919 (LAML) significantly differentially expressed genes (mRNAs) between normal and cancer samples (see **Table S5**)  Table S5. Differentially expressed genes for the nine TCGA datasets, related to Figure 2
Genes (767): AAGAB, AARD, ABCD1, ABCE1, ABCF1, ABCF2, ABHD5, ACADSB, ACBD3, ACOT8, ACTMAP, ADAM9, ADD1, ADGRE1, ADIPOQ, ADISSP, ADPGK, AGBL5, AHRR, AIDA, AIMP1, AIMP2, AKAIN1, AKAP11, AKR7A2, ALAS1, ALDH18A1, ALS2, ALYREF, AMBN, AMN, ANAPC4, ANGEL1, ANGEL2, ANGPTL7, ANKRD18A, ANKRD26, ANKRD30B, ANKRD30BL, ANKRD34B, ANKRD46, ANKS1A, ANKS4B, AP3M1, AP3M2, APCDD1L, APEX1, APRT, AQP7, ARAF, ARF4, ARFIP1, ARFRP1, ARG2, ARL2BP, ASCC2, ASPG, ATAD3A, ATG2B, ATP4A, ATP6V1H, AURKB, AVP, B4GALT5, BAX, BBIP1, BCKDK, BFAR, BLMH, BLOC1S4, BLOC1S5, BLVRA, BMP1, BMS1, BPIFB2, BRD10, BRF1, BRWD1, BTRC, BZW1, C14orf119, C14orf39, C1GALT1, C1GALT1C1, C1QBP, C1orf141, C1orf74, C3orf38, C6orf15, C8orf33, CALML3, CALML5, CALR, CANT1, CAPN6, CARMIL2, CARTPT, CASP3, CBFA2T2, CBFB, CBLL1, CCDC167, CCDC183, CCDC60, CCDC71, CCL8, CCNDBP1, CCSER2, CD40LG, CDC23, CDC34, CDC37L1, CDK11A, CELA3B, CENPN, CENPQ, CENPVL1, CEP290, CEP68, CES5A, CFAP107, CFAP410, CFAP97, CHIC1, CHIC2, CHORDC1, CHP2, CHPF2, CHRNA9, CHRNE, CIAPIN1, CIDEA, CKLF, CLASRP, CLEC16A, CLK1, CLTB, CMC2, CNIH1, COA1, COA4, COG1, COG5, COPG2, CPA1, CPLX4, CPNE3, CPSF2, CPSF4, CREB3, CREB3L3, CREBRF, CRLS1, CRNKL1, CSNK1A1L, CTBP2, CTNNB1, CTRB1, CTSA, CTXN3, CYP11B1, CYP4A11, CYP4Z1, DAG1, DCAF12, DCAF12L2, DCAF13, DCPS, DCTN1, DDHD1, DDHD2, DDX47, DEDD, DENND4A, DENND6B, DERL2, DHRSX, DHX40, DHX8, DIMT1, DIP2A, DIS3L, DKK4, DLG1, DMXL1, DNAJB11, DNAJC5G, DNASE2, DOLK, DPEP1, DRGX, DYNC1H1, E2F2, E2F4, EFTUD2, EIF3B, EIF3D, EIF4A1, EIF4A2, EIF4E1B, EIF4E3, EIF4ENIF1, ELMOD2, ELOA, ELP5, EML5, EN1, ENO3, ENTPD4, ENTPD6, ERAP1, ERH, ERICH5, ERO1A, ESM1, ETFDH, EVL, EVPL, FADD, FADS6, FAF1, FAM111B, FAM169A, FAM204A, FAM217B, FAM32A, FAM53B, FBXL19, FBXO40, FDPS, FGA, FGB, FGG, FKBP8, FKBPL, FLYWCH1, FN3K, FOXD3, FOXRED1, FSD1L, GAA, GART, GBA2, GCC1, GET3, GFUS, GLB1, GLYCTK, GMPS, GNAI3, GOLGA5, GOPC, GOSR2, GP2, GPATCH2L, GPN1, GPR101, GPR149, GPR52, GPRIN2, GPX2, GRIPAP1, GSDMA, GSDME, GSR, GSS, GYS1, HACL2, HAO1, HASPIN, HDAC3, HDAC5, HDHD5, HEATR5B, HEXA, HIF1AN, HM13, HMGN4, HNRNPC, HNRNPCL1, HNRNPK, HOXA11, HOXA13, HOXA2, HOXA3, HOXA4, HOXA5, HOXA9, HOXB13, HOXB4, HOXB6, HOXB9, HOXC10, HOXC6, HOXD4, HOXD8, HPS1, HSP90B1, HSPA5, HTR1A, HTR1E, HTR3A, IBSP, ICA1L, IFT20, IFT27, IFT52, IGSF8, ILRUN, IMMP2L, IMP3, IMPDH2, ING5, IRAK1, ISL1, ITSN2, IYD, JADE2, JMJD7-PLA2G4B, JSRP1, KASH5, KAT6B, KCTD13, KCTD5, KDF1, KDM1A, KDM4A, KDM5A, KEAP1, KIAA1143, KIF1B, KIFBP, KISS1, KLHDC1, KLHDC4, KLK5, KLK7, KNCN, KNTC1, KRT1, KRT13, KRT14, KRT15, KRT2, KRT31, KRT4, KRT6A, KRT6B, KRTDAP, LAD1, LAMTOR4, LARP4B, LEPROTL1, LHX8, LIN7B, LIPF, LMOD2, LORICRIN, LOXHD1, LPA, LPAR3, LRRC59, LRWD1, LSG1, LSM3, LSM5, LYPLA2, LYSMD4, MAF1, MAGEC3, MAPK1IP1L, MAPK8, MAPK9, MARCHF8, MARF1, MARK2, MBTPS2, MC4R, MCMBP, MED16, MELK, METTL2B, MEX3C, MICU2, MIGA1, MIPEP, MLH1, MLX, MMADHC, MMGT1, MOB3A, MORC3, MOSMO, MOSPD1, MPG, MPP2, MRLN, MROH1, MRPL4, MRPL42, MRPS18B, MRPS23, MRPS34, MRPS35, MTMR9, MUC7, MUL1, MVD, MYCBP2, MYDGF, MYH1, MYL1, MYO18A, MYO3A, MYO9A, MZF1, N4BP2, NAA15, NAA20, NADK, NAGLU, NAPEPLD, NBN, NCAPD2, NCK1, NCK2, NCKIPSD, NCSTN, NDEL1, NDRG3, NDUFB8, NEIL3, NEU1, NEURL4, NFX1, NGRN, NIT1, NKIRAS2, NKX2-5, NKX3-2, NKX6-3, NLGN1, NMD3, NME4, NOP10, NPAP1, NSMCE1, NTF3, NUP160, NUP35, NUP37, OGFOD1, OR1F1, OR4N2, OSTC, OTP, OTX2, OXT, PABPC1, PABPN1L, PAIP1, PARL, PATL1, PBK, PBX2, PCBP2, PCIF1, PCMTD1, PCNT, PDAP1, PDCD2, PDK2, PDZD8, PEX2, PGC, PGGT1B, PGK1, PHACTR4, PHB1, PHETA1, PHF23, PHKG2, PI4K2B, PIAS1, PIAS2, PIK3CB, PIP4P1, PITHD1, PITX2, PJVK, PKHD1L1, PLEKHF2, PLGRKT, PMF1, PMPCB, PNLIP, PNLIPRP1, PNPLA5, POLD2, POLR2J, POLRMT, POTEE, POTEJ, POU6F1, PPIA, PPP1CA, PPP1CB, PPP1R21, PPP1R9A, PPP2R2D, PRDM11, PRKAG1, PRKAG2, PRL, PRNP, PRORP, PRR35, PRRC1, PRSS1, PRSS22, PRXL2C, PSENEN, PSMA2, PSMA3, PSMA4, PSMA6, PSMC2, PSMD8, PSMG4, PTBP1, PTGR3, PTPN1, PTPN9, PVALEF, PWWP2B, PYDC1, QARS1, QNG1, R3HCC1, RAB11FIP2, RAB8A, RABL2B, RACK1, RAD18, RAD51AP2, RALGAPA1, RAP2B, RAVER1, RD3, RECQL, REG1B, RESP18, REX1BD, REXO1, RFXANK, RHOA, RIC3, RIC8A, RICTOR, RILPL1, RNASE3, RNF139, RNF181, RNF19A, RNF220, RNF40, RNFT1, RPL8, RPLP0, RPN1, RPS14, RPS19, RRM1, RSBN1L, RSL1D1, RSPRY1, RTCB, RUFY2, RUVBL1, RYK, SCAMP4, SEC13, SEC61A2, SEC61B, SECISBP2, SEPHS2, SF3A3, SF3B5, SFT2D3, SGTB, SH3BGRL2, SH3BP1, SHISA5, SIK3, SIKE1, SIX6, SKOR2, SLA2, SLC18A1, SLC25A24, SLC25A6, SLC27A4, SLC35D3, SLC35F6, SLC39A9, SLC52A2, SLC71A1, SLCO4C1, SLK, SMAD7, SMARCB1, SMARCD1, SMDT1, SMIM15, SMPD1, SMPX, SNAP23, SNAPC3, SNRNP40, SNRPA, SNRPD1, SNRPD3, SOAT1, SOCS4, SOCS6, SPATA2, SPDYA, SPMIP5, SPNS1, SPPL2C, SPRR3, SPRTN, SPRYD3, SPTLC1, SPTSSA, SRBD1, SRP72, SRR, SSR2, SSR4, ST6GALNAC6, STAG3, STARD4, STOML2, STX10, STX5, SUGP1, SUGT1, SUPT4H1, SUZ12, SYAP1, SYS1, TAF9B, TAPT1, TARS3, TBL2, TBL3, TEX264, THAP3, THAP5, THOC1, THUMPD1, TIGAR, TIGD2, TIMM50, TIMP2, TINF2, TIPIN, TLX1, TLX3, TM2D2, TM9SF1, TMED2, TMED8, TMED9, TMEM106B, TMEM109, TMEM184C, TMEM190, TMEM203, TMEM217, TMEM43, TMEM72, TMEM97, TMUB1, TNRC6B, TNRC6C, TOM1L2, TOP1, TP53TG3D, TPSD1, TRAPPC3, TRAPPC6B, TRIM14, TRIM8, TRIQK, TRMT1, TSC22D2, TSEN15, TSEN34, TSG101, TSPYL1, TSR1, TSR2, TSSC4, TTC22, TTC27, TUBB, UBE2A, UBE2E1, UBE2J2, UBN2, UBR2, ULK1, UNG, USP1, USP10, USP31, USP36, USP38, USP39, UTP18, VIRMA, VKORC1, VMA21, VPS16, VPS26C, VPS9D1, WASHC2A, WASHC2C, WASHC5, WDR3, WDR7, WDR83OS, WWP2, XBP1, YIF1A, YIF1B, YPEL2, YTHDF3, ZBTB33, ZBTB44, ZDHHC15, ZDHHC21, ZER1, ZFAND6, ZFYVE16, ZFYVE9, ZKSCAN4, ZMYM1, ZMYND11, ZNF148, ZNF276, ZNF282, ZNF3, ZNF444, ZNF560, ZNF586, ZNF598, ZNF609, ZNF619, ZNF629, ZNF672, ZNF692, ZNF813, ZNF875, ZP2

Column: mmc2.xlsx-THCA-Gene_ID
Genes (1639): AADAC, AAR2, AARD, AASS, AATF, ABCB6, ABCB8, ABCD4, ABHD14A, ACAD10, ACAD9, ACBD6, ACO1, ACOT13, ACOT7, ACOX1, ACP2, ACSM2B, ACSS2, ACTBL2, ACTL6A, ACTN4, ACVR1, ACY1, ACY3, ADAM17, ADAMTS13, ADCY6, ADCY8, ADGRF4, ADH4, ADIPOQ, ADK, ADPRS, ADSS2, AGA, AGAP1, AGAP5, AGGF1, AGK, AGO3, AGO4, AGPAT2, AGTRAP, AIDA, AIP, AK1, AKAP10, AKAP17A, AKAP8, AKAP8L, AKIRIN2, AKR7A2, ALAS1, ALAS2, ALDH5A1, ALG10, ALG13, ALG2, ALG5, ALG8, ALS2, AMDHD2, AMER2, AMFR, AMPD2, ANAPC11, ANAPC2, ANGEL1, ANGPTL7, ANKDD1A, ANKRD10, ANKRD49, ANOS1, ANP32D, ANXA5, AP1G2, AP1M2, AP1S1, AP2A2, AP2S1, APBB1, APC2, APCDD1L, APELA, APH1B, APOBEC3C, APOOL, AQP12B, ARAP3, ARF1, ARF6, ARFIP1, ARHGAP11A, ARHGAP21, ARHGAP36, ARHGEF1, ARHGEF10, ARHGEF28, ARHGEF7, ARL14, ARL14EP, ARL14EPL, ARL3, ARMC10, ARMC2, ARMC8, ARMCX4, ARMCX6, ARPC5L, ARPP21, ARSD, ASAH2, ASB5, ASF1A, ASH2L, ASNSD1, ASXL1, ATAD3B, ATG101, ATG12, ATG14, ATG2B, ATG4B, ATG5, ATOX1, ATP10D, ATP12A, ATP2B3, ATP5MGL, ATP6V1A, ATP9B, ATR, ATXN3, ATXN7, AVEN, AZGP1, B3GALT4, B3GALT6, B3GAT2, B4GALT2, B4GAT1, BABAM2, BAG5, BANF1, BAX, BBS4, BCL7A, BCL7C, BCL9, BICRA, BIN1, BLOC1S2, BLOC1S4, BLVRA, BLZF1, BMERB1, BPIFB1, BRD2, BRD8, BRD9, BRF1, BRINP2, BRIX1, BRMS1, BROX, BRWD3, BTG3, BTN2A1, BTNL3, C10orf95, C14orf180, C16orf86, C17orf58, C19orf25, C1QL2, C1orf159, C2orf68, C5orf15, C6orf132, C6orf47, C8A, C9orf72, CALD1, CALML3, CALML5, CAMK2G, CAMLG, CAMTA1, CANT1, CAPRIN2, CARF, CASR, CASZ1, CBX4, CCDC106, CCDC12, CCDC142, CCDC183, CCDC22, CCDC28A, CCDC40, CCDC66, CCDC88A, CCDC90B, CCDC91, CCDC97, CCL17, CCM2, CCNB1, CCNL2, CCNT1, CCP110, CCR3, CD151, CD164, CD1A, CD1B, CD274, CD2AP, CD44, CD5L, CD9, CDC123, CDC37L1, CDC42EP1, CDK10, CDK3, CDK5, CDK5RAP1, CDX2, CELA2A, CELA3A, CELA3B, CENATAC, CENPL, CENPO, CEP152, CEP164, CEP20, CEP43, CEP68, CEP85L, CFAP44, CFL2, CFLAR, CHCHD3, CHD4, CHD7, CHFR, CHGA, CHID1, CHMP2A, CHMP4A, CHMP6, CHMP7, CHORDC1, CHPT1, CHRAC1, CHRNA1, CHRNA6, CHRNA9, CIAO2A, CKLF-CMTM1, CLCN6, CLDN15, CLDN6, CLEC17A, CLEC4M, CLK2, CLK3, CLPP, CLPS, CLTC, CLUH, CMIP, CMTM6, CMTM7, CNGA3, CNIH4, CNOT3, CNST, CNTROB, COA3, COA4, COG3, COG6, COL19A1, COL4A5, COL6A5, COMMD1, COMMD9, COMT, COPG2, COPS3, COPS4, COQ10B, COQ2, COQ6, COX14, COX16, COX6A2, COX6B1, COX7A2L, CPA1, CPA2, CPB1, CPLX2, CPSF3, CPTP, CRAMP1, CRCP, CREBZF, CRLF2, CRNKL1, CRNN, CRP, CRYL1, CSF2, CSNK1A1L, CSRP3, CST1, CST2, CST5, CSTF2T, CTBS, CTDSPL, CTIF, CTNNBIP1, CTNNBL1, CTNND1, CTRB1, CTSD, CUEDC1, CUEDC2, CWC25, CXCL5, CXXC1, CYB5B, CYB5D1, CYP11B1, CYP26A1, CYP51A1, CYSTM1, CYTH1, DAPK1, DCAF12, DCAF13, DCAF16, DCANP1, DCP1A, DCPH1, DCSTAMP, DCTN6, DCUN1D4, DDR1, DDX17, DDX19B, DDX39A, DDX39B, DDX5, DDX51, DDX56, DEFA1, DEFA1B, DEFA3, DEGS1, DENND1B, DENND2D, DENND6A, DERA, DERL1, DFFA, DGCR6L, DGCR8, DGUOK, DHDDS, DHDH, DHX16, DHX32, DHX34, DICER1, DIS3L2, DLAT, DMBX1, DMRT2, DMTF1, DMWD, DMXL2, DNAH17, DNAJB6, DNAJC5B, DPH7, DPY30, DRC10, DRD1, DRG1, DSG1, DSTYK, DTD1, DUS3L, DUSP14, DUSP22, DUSP23, DXO, DYNC2I1, DYNLRB1, DYRK2, E2F4, E4F1, EAF1, EAPP, ECD, ECE1, EDC4, EDEM1, EFNA3, EIF1AY, EIF2B5, EIF4B, EIF4E, EIF6, ELANE, ELK1, ELMOD2, ELMOD3, ELOF1, ELP3, EMC4, EME2, EML2, EML3, ENDOD1, ENKD1, ENOPH1, ENOSF1, ENTPD5, EPCAM, EPPIN, EPS15L1, EPYC, ERAL1, ERCC3, ERG28, ERI3, ERO1A, ERO1B, ERVV-2, ETV1, EVPL, EWSR1, EXOC2, EXOSC4, EXOSC5, EXOSC6, EXTL3, FAF1, FAHD2A, FAM110A, FAM13B, FAM156A, FAM156B, FAM174C, FAM177A1, FAM216A, FAM222B, FAM229A, FAM3C, FAM76B, FAM89B, FAM9B, FANCA, FAR1, FAT4, FBRSL1, FBXL17, FBXO42, FBXO6, FCAMR, FCAR, FCHSD1, FCN2, FCSK, FDXACB1, FEM1A, FERMT2, FES, FGA, FGB, FGF10, FGG, FHIP1B, FHIP2B, FIBCD1, FLAD1, FLG2, FLYWCH1, FN3KRP, FNBP4, FOXJ2, FRMD4A, FRY, FTSJ1, FUCA1, FUS, FUT3, FYRD1, FZD6, GABARAP, GABPB2, GADD45GIP1, GALNS, GALNT12, GALNT4, GALR2, GALT, GARNL3, GATD3, GBA2, GBX2, GCC1, GDE1, GFUS, GGPS1, GH1, GIPC1, GJB4, GLB1, GLE1, GLMP, GLP2R, GLRX5, GLS2, GM2A, GMCL1, GMEB2, GMPPA, GNAL, GNL2, GOLGA1, GOLGA7, GP2, GPATCH2L, GPATCH8, GPN1, GPR142, GPR87, GPRC5B, GPSM2, GPX4, GRIA1, GRN, GRP, GSAP, GSG1L, GSK3B, GSTM4, GSTO1, GTF2E2, GTF2F2, GTF2IRD2, GTF2IRD2B, GTPBP2, GTPBP4, GXYLT1, GYG1, HACD2, HAPLN1, HARS2, HAT1, HAUS4, HBG1, HCN4, HDAC10, HDAC6, HDHD3, HECA, HECTD4, HGH1, HIBCH, HID1, HINFP, HMCES, HMGA1, HMOX2, HNF1B, HNRNPA2B1, HNRNPA3, HNRNPC, HNRNPCL1, HNRNPCL2, HNRNPCL3, HNRNPCL4, HNRNPDL, HOOK2, HROB, HSPA1L, HSPBP1, HTR1D, HTR3A, HTRA2, HYAL3, HYCC2, HYKK, IAH1, IBSP, IDH2, IDUA, IER3IP1, IFIT5, IFT140, IFT20, IFT22, IFT27, IFT38, IFT52, IFT88, IGBP1, IGF2BP2, IGFL2, IGLL1, IHH, IKBKB, IL11RA, IL1A, IL22RA2, IMP3, IMP4, IMPACT, ING2, ING5, INO80E, INPP5B, INPP5E, INPP5F, INSIG2, INSRR, INTS3, INTS5, INTU, IQCE, IQCK, IQGAP1, IRF2, IRF2BP1, ISCA2, ISL1, ISY1, ITGAD, ITPA, ITPK1, ITPKB, ITPR2, ITSN1, JAGN1, JAM3, JKAMP, JMJD4, KANSL3, KBTBD4, KCNA1, KCNF1, KCNK5, KCNQ2, KCTD15, KDM3A, KDM4B, KDM4C, KDM5D, KIAA0753, KIAA1143, KIAA2013, KIF17, KIFBP, KISS1R, KIZ, KLF7, KLHDC4, KLHL2, KLHL42, KLK12, KLK15, KLK6, KLK8, KMT2B, KMT5A, KPNA5, KRCC1, KRT2, KRT76, KRTAP2-3, KYAT3, L3HYPDH, LAGE3, LAIR2, LAMA5, LAMB2, LAMP1, LANCL2, LAPTM4A, LARGE2, LATS2, LBHD1, LBP, LBR, LCA5, LCMT1, LEP, LGALS13, LGALS3BP, LGALS9B, LHX2, LILRA4, LIMK1, LIN7C, LIN9, LIPF, LMNA, LMO3, LMOD2, LNX1, LORICRIN, LPP, LRCH3, LRCH4, LRFN2, LRIG2, LRRC52, LRRD1, LSM14B, LSM3, LSM8, LSR, LTO1, LUC7L, LUC7L3, LYPLA2, LYRM1, LZTFL1, LZTR1, MACF1, MACO1, MAFK, MAN2A2, MAP1LC3A, MAP2K3, MAP2K4, MAP3K13, MAP3K4, MAP3K5, MAP3K8, MAP7, MAPK12, MAPK13, MAPK6, MAPK8IP3, MAPKAPK3, MAPKBP1, MAPRE2, MAPRE3, MARCHF10, MARCHF11, MARCHF4, MARK3, MARVELD2, MBD1, MBOAT7, MBTPS2, MCM3, MCM5, MCRIP2, MCTP2, MCUR1, MDN1, MEA1, MEAF6, MED17, MED22, MEIOC, METTL14, METTL3, MEX3C, MFAP1, MFN1, MFSD12, MFSD6, MIB2, MIEN1, MITD1, MIXL1, MKNK1, MKRN3, MLH1, MLH3, MLLT6, MMGT1, MMP10, MMP12, MMP13, MOAP1, MOB3A, MPC1, MPC2, MPG, MPP1, MPRIP, MPZL3, MR1, MREG, MRI1, MRPL10, MRPL12, MRPL17, MRPL18, MRPL24, MRPL37, MRPL4, MRPL45, MRPL50, MRPL54, MRPL57, MRPS24, MRPS35, MRRF, MRTFB, MS4A12, MS4A6E, MSANTD2, MSH2, MSL1, MSL3, MSMO1, MSN, MST1R, MSTO1, MTAP, MTARC2, MTERF2, MTERF4, MTM1, MTRF1, MTX3, MUC7, MUL1, MUS81, MVD, MYG1, MYH1, MYH2, MYH6, MYH7, MYL1, MYL12B, MYL2, MYL7, MYO18B, MYO19, MYOZ2, MYPN, NAA40, NAB2, NACC1, NADSYN1, NAE1, NAGA, NARF, NAT9, NBEAL1, NBPF11, NBPF19, NBPF20, NBPF26, NCBP1, NCBP3, NCKAP5L, NDFIP2, NDRG2, NDRG3, NDST2, NDUFA3, NDUFA6, NDUFA8, NDUFAB1, NDUFS4, NDUFS6, NECAB3, NECAP1, NEIL3, NELFCD, NEU1, NEURL4, NFKBIE, NFKBIL1, NFYB, NHP2, NICN1, NINL, NIPA2, NIPAL3, NIPSNAP1, NKAIN1, NKAPD1, NLGN2, NLRX1, NMD3, NME1, NMRK2, NOL8, NOP10, NOP2, NOTUM, NPR2, NR0B2, NR2C1, NR2C2, NRAP, NRAS, NRL, NRP2, NRSN2, NRXN1, NSF, NSG2, NSMCE4A, NT5C1A, NT5C1B-RDH14, NUCKS1, NUDCD2, NUDT1, NUDT12, NUDT13, NUDT14, NUMBL, NUP85, NWD2, NYAP2, OARD1, OBP2B, ODF2, OGFOD1, OGT, OIT3, OPA3, OPRM1, OR13A1, OR4D10, OR7A5, ORAI3, ORC2, ORMDL2, ORMDL3, OS9, OSBPL1A, OSBPL5, OSBPL6, OSER1, OST4, OSTF1, OTUD1, P4HA1, PACC1, PADI4, PAFAH1B3, PAIP1, PAM, PAN2, PANK2, PAQR4, PARL, PARP4, PARP6, PAXX, PCBP4, PCCB, PCF11, PCGF3, PCK1, PCK2, PCNT, PCYT2, PDCD10, PDCD2L, PDCD5, PDE8A, PDGFC, PDP1, PDZD11, PELI2, PEMT, PERP, PEX1, PEX11B, PEX13, PEX2, PFDN2, PGBD1, PGC, PGS1, PHAX, PHF20L1, PHLPP2, PHYKPL, PI4K2A, PIAS2, PICK1, PIDD1, PIGC, PIGG, PIK3R2, PITRM1, PITX3, PIWIL4, PKD1, PKP3, PLA2G10, PLA2G12A, PLA2G12B, PLA2G1B, PLA2G2D, PLCG1, PLEKHA7, PLK4, PLPPR1, PLS3, PLXNB1, PMEPA1, PMP2, PMVK, PNLIP, PNLIPRP1, PNLIPRP2, PNMA1, PNPLA5, POLE, POLE3, POLL, POLM, POLN, POLR2G, POLR2I, POLR3E, POLR3K, POM121, POMT1, POMT2, POP7, POT1, POTEE, POTEG, PP2D1, PPIAL4A, PPIAL4E, PPIAL4F, PPIP5K1, PPM1F, PPP1CB, PPP1R12C, PPP1R14B, PPP1R16A, PPP1R2, PPP1R27, PPP1R8, PPP2R1A, PPP3CA, PPP6R2, PPY, PRAP1, PRDM16, PRDM6, PRDX4, PRDX5, PREP, PRICKLE2, PRIM1, PRKAR1A, PRKRIP1, PRL, PRLHR, PRM1, PRM2, PRND, PROK2, PRPF38B, PRPF40B, PRPF8, PRPS1L1, PRPS2, PRR14, PRRT3, PSENEN, PSG1, PSG4, PSG8, PSG9, PSMB10, PSMB2, PSMD10, PSMD12, PSMD9, PSMG2, PSPC1, PTBP2, PTCD3, PTGR1, PTK7, PTMS, PTPMT1, PTTG2, PWP1, PWWP2B, PYM1, QSOX1, QSOX2, R3HDM4, RAB11FIP1, RAB11FIP4, RAB27A, RAB2B, RAB34, RAB3D, RAB40C, RAB43, RAB4A, RAB5IF, RAB6C, RAB7A, RAB8A, RABIF, RABL2A, RABL2B, RAD51, RAD51B, RAET1L, RALA, RALGAPA1, RALGPS1, RANBP10, RAP1GDS1, RBBP6, RBBP8, RBFOX3, RBM27, RBM28, RBM33, RBM34, RBM39, RBM4B, RBMS1, RC3H1, RCC2, RCN2, RDM1, RECQL5, REEP3, REEP5, REG1A, REG1B, REG3A, REN, RETREG3, REV3L, REXO1, RFK, RFXANK, RGPD5, RGPD6, RHBDD1, RHNO1, RHOD, RHOF, RHOG, RHOT2, RIC1, RIC8B, RILPL1, RINL, RNASEH2A, RNASEH2B, RNF113A, RNF139, RNF157, RNF181, RNF214, RNF223, RNF225, RNF5, RNF6, RNFT2, ROMO1, RORA, RP1, RPAIN, RPL29, RPL36, RPN2, RPRD1B, RPS27A, RPS6KA4, RPS6KA5, RPS6KA6, RPS6KB1, RPS6KB2, RRAGC, RRM1, RSPRY1, RTL4, RTL8A, RTP5, RUFY2, RUFY3, RUSC1, RUSC2, RUVBL1, RXRB, S100A12, S100A13, S100A16, S100PBP, SAMD1, SAMD12, SAMD14, SARAF, SARNP, SC5D, SCAF4, SCAMP1, SCARB2, SCO1, SDHAF2, SDHAF4, SDR39U1, SEH1L, SEMA6C, SENP5, SENP7, SERINC2, SERINC4, SERINC5, SERPINA9, SERPINB1, SERTAD2, SETDB1, SF1, SF3B5, SFI1, SFPQ, SFR1, SFRP5, SGK3, SGO2, SGSM2, SGSM3, SH2D4A, SH3BGRL3, SH3BP5, SH3RF1, SHH, SHLD2, SHMT2, SHPRH, SHROOM3, SIDT2, SIGLEC6, SIGMAR1, SIKE1, SIN3B, SINHCAF, SKOR2, SLBP, SLC12A9, SLC15A4, SLC18A3, SLC25A12, SLC25A24, SLC25A28, SLC25A42, SLC25A48, SLC26A6, SLC30A1, SLC35C1, SLC4A1, SLC50A1, SLC52A2, SLC5A7, SLC66A2, SLC67A1, SLC6A15, SLC8B1, SLC9A7, SLC9A8, SLC9B1, SLCO1A2, SLN, SMAP1, SMC6, SMIM10L1, SMIM14, SMIM15, SMIM24, SMIM29, SMIM30, SMIM43, SMURF1, SMYD1, SNAP29, SNAP47, SNAPIN, SNRK, SNRNP35, SNRPD3, SNX32, SNX8, SON, SOX10, SOX11, SOX13, SPATA21, SPATS2, SPATS2L, SPDYE1, SPHKAP, SPINK1, SPNS1, SPPL2B, SPRR3, SPRY3, SPRYD4, SPSB3, SRARP, SRC, SRM, SRRM2, SRSF11, SSBP3, SSH2, SSTR3, SSX5, ST7, STBD1, STIMATE-MUSTN1, STK16, STK26, STX10, STX1A, SUPT7L, SURF1, SUSD1, SVIP, SWSAP1, SYNE2, SYNGAP1, SYNGR2, SYNJ2BP-COX16, TAB3, TAC1, TADA2B, TAF1D, TAF2, TAFAZZIN, TANK, TAPT1, TATDN1, TAX1BP3, TBC1D17, TBC1D22A, TBCEL, TBL2, TC2N, TCEAL8, TCERG1, TCF7L2, TCL1A, TDP2, TECRL, TECTA, TENT4A, TERF2, TFF1, TFF2, TG, TGIF2-RAB5IF, THAP10, THEM6, THOC1, THTPA, THUMPD3, TICRR, TIFAB, TIMM23, TIMM8A, TJAP1, TJP3, TLE1, TLN1, TM2D2, TMCC1, TMED1, TMEM101, TMEM132C, TMEM138, TMEM161A, TMEM161B, TMEM164, TMEM192, TMEM203, TMEM215, TMEM223, TMEM234, TMEM250, TMEM254, TMEM258, TMEM259, TMEM33, TMEM35B, TMEM39A, TMEM41A, TMEM51, TMEM52B, TMEM54, TMEM59, TMEM80, TMEM92, TMEM98, TMPRSS11E, TMPRSS7, TMTC3, TNFSF11, TNFSF12-TNFSF13, TNP1, TNRC6A, TNS1, TNS2, TOMM22, TOMM34, TOP6BL, TOR1A, TOR4A, TP53, TRAFD1, TRAPPC14, TRARG1, TRDN, TRIM41, TRIM47, TRIQK, TRMT1, TRMT112, TRMT13, TRMT1L, TRMT61A, TRMU, TRPC5, TRPM4, TRPS1, TRUB1, TRUB2, TSC1, TSC22D2, TSEN34, TSHZ3, TSLIG2, TSLIG3B, TSN, TSPAN19, TSPAN6, TSPO, TSSC4, TTC1, TTC21A, TTC31, TTLL6, TTR, TUB, TUBA4A, TUBE1, TUBGCP6, TULP3, TULP4, TWF1, TXNL4A, TYK2, TZMP1, UAP1L1, UBAC2, UBALD2, UBAP2, UBE2M, UBE2NL, UBE2W, UBL7, UBLCP1, UBQLN2, UBR7, UBTD1, UGT1A1, UGT1A10, UGT1A6, UGT1A8, UGT1A9, UGT3A2, UIMC1, ULK1, UNG, UNK, UNKL, UPF3A, URGCP-MRPS24, USP1, USP21, USP3, USP36, USP38, USP40, UTP18, UTP23, UTP3, UTP4, UTP6, VAMP8, VASN, VGLL1, VHL, VKORC1L1, VMA21, VMA22, VMAC, VPS13A, VPS13B, VPS18, VPS25, VPS26A, VPS26C, VPS37A, VPS54, VPS72, VRK1, VTA1, VTCN1, WDHD1, WDR11, WDR18, WDR37, WDR46, WDR5, WDR59, WDR6, WDR73, WEE1, WNT7A, XIAP, XIRP2, XYLT2, YIPF2, YIPF5, YJU2B, YTHDC2, YWHAE, ZBED5, ZBTB10, ZBTB17, ZBTB22, ZBTB25, ZBTB37, ZBTB41, ZBTB48, ZC3H7A, ZCCHC8, ZDHHC14, ZDHHC17, ZDHHC2, ZDHHC20, ZDHHC21, ZDHHC24, ZEB1, ZFC3H1, ZFP36L2, ZFP62, ZFP69, ZFYVE26, ZHX2, ZMYM6, ZNF10, ZNF12, ZNF165, ZNF224, ZNF248, ZNF251, ZNF264, ZNF276, ZNF3, ZNF319, ZNF335, ZNF337, ZNF345, ZNF354C, ZNF37A, ZNF384, ZNF397, ZNF428, ZNF445, ZNF493, ZNF501, ZNF512B, ZNF518A, ZNF528, ZNF558, ZNF560, ZNF575, ZNF587, ZNF589, ZNF600, ZNF605, ZNF621, ZNF622, ZNF624, ZNF641, ZNF652, ZNF655, ZNF669, ZNF681, ZNF692, ZNF695, ZNF710, ZNF76, ZNF770, ZNF780B, ZNF783, ZNF79, ZNF814, ZNF827, ZNF862, ZNF875, ZNG1E, ZPLD1, ZPR1, ZSCAN30, ZSWIM3, ZXDC, ZZEF1

Column: mmc2.xlsx-BRCA-Gene_ID
Genes (946): AASDHPPT, ABCB8, ABHD10, ABHD12, ACAD8, ACADVL, ACBD3, ACOT9, ACTL8, ACVR2A, ADAM2, ADAR, ADARB1, ADCK2, ADGRD2, ADGRG7, ADH4, ADH5, ADH7, ADPRS, ADSS2, AFTPH, AGGF1, AGO3, AGO4, AGXT, AIFM1, AKAP17A, AKTIP, ALDOA, ALG1, ALG2, ALG3, AMER3, AMTN, AMZ2, ANGPTL7, AP1S1, APBB1, APEX2, APLF, APOA2, APOC3, APOF, APOO, ARHGAP21, ARHGEF18, ARHGEF7, ARID4A, ARL14EP, ARMC1, ARMC10, ARMC3, ARPC5L, ARPP21, ASB5, ASMTL, ATF4, ATG101, ATG14, ATIC, ATN1, ATP11A, ATP5MF-PTCD1, ATP5MGL, ATP6V0B, ATP6V0D2, ATP6V1A, ATP6V1F, ATP6V1H, ATXN3, ATXN7, AVL9, B3GALT6, B4GALNT2, BANF1, BAX, BBIP1, BCCIP, BCDIN3D, BKGD, BLZF1, BMI1, BMPR1A, BNIP2, BORCS7, BPIFA1, BPNT1, BRMS1, BROX, BSCL2, BTF3L4, BTN2A1, BZW2, C10orf71, C1orf56, C4orf46, C5orf22, CA6, CACNA1S, CALD1, CAMK2G, CAMP, CANX, CAPSL, CASD1, CASP3, CBLL1, CCDC117, CCDC138, CCDC196, CCDC25, CCDC50, CCDC82, CCDC88A, CCL11, CCL7, CCR8, CCT3, CD1A, CD2AP, CD59, CDC14B, CDC20B, CDC23, CDCA4, CDH19, CDK5, CDK5R2, CELA3A, CELA3B, CENPC, CENPU, CEP20, CEP250, CEP89, CERS2, CFDP1, CHAF1B, CHPF, CHRNA6, CHRNA9, CIB3, CIMIP1, CKAP4, CLCN6, CLDN6, CLEC3A, CLEC4G, CLN6, CLNS1A, CLPSL2, CMTM5, CNOT10, CNOT9, CNR2, COG2, COG3, COG8, COMMD1, COP1, COPA, COPB2, COX16, CPA1, CPA2, CPA6, CPOX, CPSF3, CRCP, CREBZF, CRISP2, CRNKL1, CRP, CRTC1, CSAG1, CSAG3, CSE1L, CSF3, CSK, CSN1S1, CSN2, CSN3, CSNK1A1L, CSRP3, CST1, CST2, CST4, CST5, CST9L, CSTF1, CSTF3, CT45A1, CT83, CTAG2, CTNNA1, CTPS2, CTRB1, CTRB2, CTTNBP2NL, CUL2, CWC15, CWC25, CXorf49, CYP1A1, CYP2B6, CYP4A11, DAXX, DBF4, DCAF10, DCAF15, DCD, DCLRE1A, DCP1A, DCSTAMP, DCTPP1, DCUN1D1, DCUN1D4, DDX19B, DDX3Y, DDX50, DEF8, DENND2C, DENND6A, DENR, DIABLO, DLK1, DLL3, DMWD, DNAAF5, DNAAF9, DNAJA3, DNAJB4, DNAJC18, DNMBP, DOP1A, DPM2, DPP3, DRG2, DTX3L, DUSP22, DYNC2H1, DYNLT1, DYRK2, EAF1, EARS2, ECD, EIF1AY, EIF2AK2, EIF4A2, EIF4B, EIF4E, EIF4ENIF1, EIF6, ELANE, ELK1, ELL3, ELOF1, EME1, ENOPH1, ENTPD5, ENTREP3, EOGT, EPC2, EPHA8, EPYC, ERG28, ERGIC2, ERH, EXOC6B, FAAP24, FABP6, FAF2, FAM204A, FAM222B, FAM9C, FAN1, FANCI, FBXL19, FBXO25, FBXO28, FBXO38, FBXO42, FBXW7, FEM1A, FER, FGA, FKBP3, FLG2, FLYWCH2, FNBP4, FRA10AC1, FTSJ1, FXR2, FYRD1, G6PC3, GABRA3, GABRA5, GABRQ, GAGE10, GAGE12B, GAGE12C, GAGE12D, GAGE12E, GAGE12F, GAGE12G, GAGE12H, GAGE12J, GAGE13, GAGE2A, GAL3ST2, GALNT10, GANAB, GC, GCC1, GDPGP1, GFM2, GFUS, GGTLC1, GID8, GMCL1, GMPS, GNAT3, GNE, GNG13, GNPDA1, GNPNAT1, GOLGA5, GOT1, GPATCH2, GRM8, GRN, GRWD1, GSTA3, GTF2IRD1, GTPBP10, GYS2, H1-5, H2AC12, H2AC13, H2AC14, H2AC16, H2AC17, H2AZ1, H2BC10, H2BC13, H2BC14, H2BC17, H2BC7, H3C1, H3C12, H3C7, H3C8, H4C2, H4C3, H4C4, HAUS8, HAX1, HCFC2, HGH1, HHATL, HIVEP2, HLCS, HMGCR, HMOX2, HNRNPCL1, HNRNPCL2, HOXB13, HOXC12, HSD3B2, HSPA13, HTN1, HTR1D, HTR3A, HYI, IBSP, IFT56, IGF2BP1, IGFBPL1, IGFL1, IGFL3, IL17REL, IL19, ING5, INO80D, INPP5B, INPP5E, INSM1, INTS5, INTS8, IPO13, IRF9, IRS4, JAM3, JMJD4, JPT2, KANSL1L, KAT8, KBTBD12, KCNG3, KCNH6, KCNJ6, KCTD5, KCTD9, KDM5B, KDM5D, KIF3B, KIF4B, KIF9, KIFAP3, KISS1R, KLHL1, KNOP1, KNSTRN, KRT20, KRT3, KRT76, KRT77, LAIR2, LALBA, LAMTOR2, LATS1, LBHD1, LCMT1, LGI1, LHCGR, LHX1, LHX2, LIMK1, LIN28A, LIPF, LIX1L, LMOD2, LOC124903372, LORICRIN, LPAR6, LPCAT1, LRCH1, LRCH3, LRFN2, LRIG3, LRTM2, LSM3, LTN1, LYPLA2, MACO1, MAGEA1, MAGEA10, MAGEA12, MAGEA2, MAGEA2B, MAGEA3, MAGEA4, MAGEA6, MAGEA9, MAGEA9B, MAGEC1, MAGEC2, MAN2A2, MAN2C1, MANF, MAP3K13, MAP3K4, MAP4, MAPK9, MAPKBP1, MAPRE2, MARCHF4, MBTPS2, MCC, MCIDAS, MCM3, MEAF6, MED14, MED4, MEPE, MESD, METTL13, METTL18, MFAP1, MGAT2, MIEN1, MIGA1, MIGA2, MIOS, MIS18A, MLLT10, MMEL1, MMP1, MMP13, MNX1, MOB2, MOCS3, MORN2, MPPE1, MRM2, MRPL17, MRPL19, MRPL3, MRPL30, MRPL35, MRPL42, MRPL49, MRPS10, MRPS16, MRPS21, MRPS23, MRS2, MS4A15, MS4A8, MSH2, MSN, MTIF2, MTX1, MUC21, MYCBP, MYF6, MYH6, MYH7, MYL1, MYL2, MYOC, MYPN, N4BP2L2, NAA60, NABP2, NAE1, NAGA, NCKAP5L, NDC1, NDST2, NDST4, NDUFB11, NEDD1, NEIL3, NELL1, NEU1, NEURL4, NFAT5, NFRKB, NFYB, NIFK, NKX2-2, NLN, NMU, NOAZFP, NOB1, NOTUM, NPY, NPY2R, NR0B1, NRDE2, NRSN2, NSD2, NSMAF, NSRP1, NT5C3B, NT5DC4, NUCKS1, NUDT1, NUDT16L1, NUP155, NUP54, NUP62, NVL, NWD2, NXPH1, OAZ3, ODR4, OLAH, OLFM3, ORAI2, OTUD7A, P2RX4, P4HB, PABIR1, PACC1, PAEP, PAGE2, PAICS, PARN, PARP9, PAX1, PAX7, PCBP4, PCID2, PCSK2, PDIA3, PDZD11, PEX11B, PEX13, PFDN6, PFN1, PFN2, PGA3, PGA4, PGA5, PGAM5, PGLYRP4, PHF14, PHF6, PHTF2, PIGX, PITHD1, PLAA, PLAC1, PLEKHM1, PLPP4, PMP2, PMVK, PNLIP, PNLIPRP3, POGK, POLE3, POLK, POLR2D, POLR2M, POTEC, POTEG, POU4F1, POU6F2, PPDPFL, PPME1, PPP1R12C, PPP2R2D, PPP4C, PPTC7, PPWD1, PRCC, PRKCH, PRM2, PROKR1, PRORP, PRPF4, PRPS2, PRUNE1, PSAPL1, PSMA5, PSMB3, PSMB8, PSMC4, PSMD10, PTCD1, PTCHD3, PTDSS1, PTDSS2, PTGR3, PTPN21, PTRH2, PUS7L, PYCR2, PYDC1, R3HDM1, RAB11FIP2, RAB12, RAB19, RAB8A, RAD54L2, RAE1, RANBP10, RARS1, RASA2, RASSF8, RAVER1, RBBP5, RBM33, RBM34, RBSN, RCN2, RDH11, RDM1, REG1A, REG1B, RFXANK, RGL1, RHBDD2, RHBG, RHOT1, RIC1, RIIAD1, RIT1, RNF123, RNF214, RNF34, RNPEP, ROS1, RPL26, RPL26L1, RPL27, RPL29, RPL39L, RPN1, RPN2, RPS25, RPS4Y1, RPS6KB1, RPS6KC1, RRP12, RRP36, RSAD1, RSPRY1, RTBDN, RTKN, RTL8A, RUFY2, RUSC1, RUSC2, S100A7A, S100G, SAE1, SAP130, SAT2, SATB1, SCAMP3, SCGB1A1, SCT, SDF2, SEC61A1, SEPHS2, SERINC1, SERPINA9, SERPINB11, SERPINB13, SERPINB3, SETD6, SF3B4, SFXN1, SGCE, SGPL1, SH3BP5L, SHPRH, SIN3B, SKAP2, SKIL, SLC12A3, SLC12A6, SLC22A23, SLC23A2, SLC25A28, SLC25A44, SLC30A8, SLC35A2, SLC35A3, SLC35E1, SLC37A3, SLC39A10, SLC39A9, SLC48A1, SLC52A2, SLC5A5, SLC5A7, SLC61A1, SLC6A2, SLC7A13, SLC9B1, SMC2, SMIM15, SMURF2, SNRNP40, SNRPB2, SNRPD3, SNX21, SNX4, SOCS5, SPANXA1, SPANXA2, SPANXB1, SPATS2, SPDYC, SPG7, SPINK4, SPMIP4, SPOPL, SPRING1, SPRR1A, SPRR1B, SPRR2A, SPRR2D, SPRR2E, SPRR3, SPTY2D1, SQOR, SRPK2, SRRD, SSBP2, SSX1, ST6GALNAC6, STARD13, STAT5B, STIM2, STIMATE-MUSTN1, STK3, STRBP, STRIP1, STXBP5, STYX, SUCO, SULT1C3, SUMO1, SUPT4H1, SWSAP1, SYAP1, SYDE1, SYNJ2BP-COX16, SYT4, SZT2, TAF2, TAFAZZIN, TARS1, TARS2, TBC1D2B, TBCB, TBL2, TBX10, TCEA2, TCF3, TCL1A, TCL1B, TDP2, TEAD2, TENT4A, TERT, TEX19, TFE3, TGM4, THSD1, THUMPD3, TIMM23, TIPRL, TLX1, TM2D3, TM9SF1, TMCO1, TMED2, TMEM151A, TMEM168, TMEM171, TMEM175, TMEM203, TMEM205, TMEM209, TMEM263, TMEM33, TMEM54, TMEM79, TMEM9B, TMOD1, TMTC3, TMUB2, TNFSF11, TOMM34, TOMM40, TOR1AIP2, TOR3A, TPM3, TRAF2, TRAF3IP2, TRAPPC12, TRIM11, TRIM24, TRIM28, TRIM37, TRIOBP, TRMT1L, TRUB1, TRUB2, TSEN34, TSHZ1, TSPAN17, TSTD2, TTBK2, TTC21B, TTC28, TTC7A, TULP3, TUT4, UACA, UBA1, UBB, UBE2E3, UBE2NL, UBE2V2, UBFD1, UBQLN4, UBTD2, UBXN2B, UCHL5, UCN3, UGT3A2, UIMC1, UMODL1, UMPS, UQCC4, USP12, USP38, USP5, UTP14C, VCP, VCPIP1, VCX3A, VMA21, VPS54, VPS72, VSTM2A, WASHC5, WDFY2, WDHD1, WDR19, WDR53, WDR59, WDR76, WFDC6, WT1, WWC2, XAGE2, XIAP, XIRP2, XKR7, XRCC5, YIPF1, YIPF2, YKT6, YWHAB, YWHAZ, ZBTB1, ZC3H18, ZC3H6, ZDHHC12, ZDHHC16, ZDHHC22, ZFAND1, ZFP36L2, ZFP42, ZFTA, ZGPAT, ZIK1, ZKSCAN7, ZMPSTE24, ZNF22, ZNF264, ZNF623, ZNF625, ZNF675, ZNF768, ZPR1, ZYX
